Paper: PMC3805724
Gene lists read by software from the paper's tables and supplementary files (Rummagene). Names were converted to human gene symbols, whatever the organism studied; row order is not kept.

Column: v1.xml-Table_1-Gene
Genes (36): ADAM10, ADGRV1, AGBL1, ARID1A, ASZ1, ATP11A, BNC1, CDC20, CFAP74, CLASP1, CLEC2B, COL6A5, CST2, CSTA, DOCK3, DRC11, ECSIT, GOLGB1, GORASP1, HTR3A, IGF2BP2, ITGB3, LBX2, MYL4, OBSL1, PAPPA2, PCDH9, PPIE, PRRC2C, RBMS3, SYNE1, TAS1R1, TFAP4, TIAM1, TP53, TRPM3

Column: v1.xml-Table_3-Gene_gene_complex
Genes (10): ANK2, APC, ARID1A, BRSK1, FBN3, HMCN1, HTR1A, MUC16, SYNE1, TP53
